Paper: PMC9354522
Gene lists read by software from the paper's tables and supplementary files (Rummagene). Names were converted to human gene symbols, whatever the organism studied; row order is not kept.

Column: fgene-13-923429.nxml--Exposures; fgene-13-923429.nxml--Outcomes
Caption: = 0.01 found that sarcopenia-related traits had no causal effect on the identified proteins (**Table 8**)  Mendelian randomization estimates of sarcopenia-related traits on plasma proteinsp valueLILRB2ASPNCNTN2ART4SOD2
Genes (5): ART4 ASPN CNTN2 LILRB2 SOD2
